Paper: PMC13786687
Source: Rummagene, which extracts columns of genes from supplementary tables. Genes are given as human symbols even where the study used another organism, and not in the table's order.

Column: 42238_2026_493_MOESM1_ESM.docx-1-Unnamed_0
Genes (9): CASP1 IL18 IL1B IL6 NFKB1 NLRP3 PTGS2 TLR4 TNF
